Paper: PMC7851491
Gene lists read by software from the paper's tables and supplementary files (Rummagene). Names were converted to human gene symbols, whatever the organism studied; row order is not kept.

Column: main.nxml--Gene
Caption: rs2094258 (recessive: adjusted OR = 1.44, 95% CI = 1.03–2.04, p = 0.036) polymorphisms (**Table 1**)  Association of polymorphisms in nucleotide excision repair pathway genes with neuroblastoma susceptibility in eastern Chinese childrenAERCC1XPAXPCXPDXPFXPG
Genes (6): ERCC4, XPA, ERCC5, XPC, ERCC2, ERCC1
